Paper: PMC4465387
Source: Rummagene, which extracts columns of genes from supplementary tables. Genes are given as human symbols even where the study used another organism, and not in the table's order.

Column: v1.xml-Table_I-Symbol
Genes (89): FOS, CFB, AKT1, AGT, TLR8, TLR4, TLR1, NFKB1, B2M, TLR7, SLC20A1, ELK1, CCL2, IFNG, IL1A, IL1R1, ATF1, RELB, TBK1, TNFSF10, CASP8, CD40, ICAM1, TNFRSF10B, CXCL8, TLR3, RELA, TLR9, FADD, JUN, RPL13A, TICAM2, MYD88, TNFAIP3, GAPDH, RHOA, TNFRSF10A, LPAR1, LTBR, BCL3, IRAK1, CSF2, CSF3, PPM1A, IRAK2, STAT1, TLR2, FASLG, NLRP12, IL10, CFLAR, IKBKB, TICAM1, TRADD, HPRT1, IFNA1, MALT1, IKBKE, CD27, NFKB2, IFNB1, HMOX1, ACTB, CHUK, TLR6, TNFRSF1A, IKBKG, MAP3K1, GJA1, LTA, BIRC2, SLC44A2, BCL10, TNFSF14, RIPK1, TRIM13, EGR1, RAF1, IL6, NFKBIA, HTR2B, IL1B, TNF, EDARADD, TMED4, REL, NOD1, CASP1, F2R
